Paper: PMC4907486 (part 3 of 3)
Source: Rummagene, which extracts columns of genes from supplementary tables. Genes are given as human symbols even where the study used another organism, and not in the table's order.

Column: ppat.1005660.s014.xlsx-mock_vs_WA314_1_5h_down-Associated_Gene_Name
Genes (1170): ABCA6 ABCE1 ABI1 ABL2 ABRAXAS1 ACBD3 ACKR3 ACOD1 ACSL1 ACSL4 ACVR2A ADA ADAMDEC1 ADAMTS4 ADAMTS5 ADGRG2 ADIPOR2 ADM ADRB2 AFF4 AGFG1 AGO2 AIDA AIM2 AK2 AKIRIN1 ALMS1 AMD1 AMN1 ANAPC10 ANKIB1 ANKLE2 ANKRD10 ANKRD12 ANKRD17 ANKRD33B ANKRD42 ANKRD50 ANXA5 AP3S1 AP5M1 APIP APOL6 APOO AQP9 ARAP2 ARF4 ARFGAP3 ARHGAP20 ARHGEF7 ARID2 ARID4B ARID5B ARL5A ARL5B ARL8B ARLN ARMCX3 ARMH3 ARPC2 ARPC5 ARPP19 ARRDC3 ASH1L ASNSD1 ASTL ATAD2B ATE1 ATF2 ATG5 ATP2B1 ATP5MK ATP5PF ATP8B1 ATXN1L ATXN7 ATXN7L1 ATXN7L3B AVIL B3GNT5 B4GALT1 B4GALT5 BACH1 BAMBI BATF3 BAZ1A BAZ2B BBS9 BBX BCCIP BCL10 BCL11A BCL2A1 BCL6 BCOR BEX4 BHLHE40 BIRC2 BIRC3 BLOC1S6 BMAL2 BOD1 BOLA3 BORCS7 BPGM BRCA2 BRD10 BRD7 BRK1 BRWD3 BTBD3 BTF3 BTF3L4 BTG1 BTG3 BTN2A2 BZW2 C11orf96 C21orf91 C3orf38 C4orf46 C5orf58 CACYBP CAMK1G CAMSAP2 CAMTA1 CAPZA2 CARD16 CASP5 CATSPERB CBFB CCDC28A CCDC59 CCDC82 CCDC88A CCDC90B CCL17 CCL20 CCL3 CCL3L3 CCL4 CCL4L1 CCL5 CCL8 CCNB1 CCNI CCNJ CCNK CCNY CCNYL1 CCR7 CCRL2 CCSER2 CCZ1 CCZ1B CD274 CD44 CD70 CD80 CD83 CDC14A CDC42EP2 CDC42SE1 CDC42SE2 CDC73 CDIN1 CDK12 CDK19 CDK7 CDKL1 CDV3 CELF2 CEP120 CEP170 CEP85L CFB CFH CFLAR CGN CH25H CHD1 CHD6 CHIC1 CHMP3 CHORDC1 CHP1 CHRAC1 CHST3 CIART CKB CLCF1 CLEC1A CLEC2D CLEC4E CLIC2 CLIC4 CLINT1 CLK1 CLOCK CMC1 CMC2 CMPK1 CNOT2 CNOT4 CNOT7 CNOT9 CNTLN COP1 COPS2 COPS8 COPZ1 COQ10B CPEB3 CPEB4 CPED1 CPS1 CREB1 CREB5 CREBL2 CSDE1 CSF3 CSNK1G3 CSNK2A1 CSRNP1 CSTF3 CUL1 CXCL1 CXCL10 CXCL11 CXCL2 CXCL3 CXCL8 CXCL9 CYB5A CYB5R4 CYCS CYLD CYP7A1 CYRIA CYRIB DAZAP2 DBF4 DCP1A DCP2 DCUN1D3 DDHD1 DDX10 DDX21 DDX3Y DDX47 DDX5 DEK DENND4A DENND5A DENR DESI2 DHX40 DHX58 DLC1 DLL4 DLX2 DNAAF1 DNAJB4 DNAJB6 DNMBP DOCK10 DOCK11 DPH6 DPY30 DPYD DR1 DRAM1 DUSP16 DUSP2 DUSP5 DYNLT3 DYRK3 E2F7 EAF1 EAF2 EBLN2 EDEM1 EEF1A1 EEF1AKMT1 EEF1AKMT2 EEF1AKMT3 EEIG2 EGR3 EGR4 EHBP1 EID1 EIF1AX EIF1AY EIF1B EIF2AK1 EIF2S2 EIF3E EIF3H EIF3J EIF3L EIF3M EIF4E EIF4G2 EIF4G3 EIF5A2 ELF4 ELL2 ELP2 ENOX2 EPC1 EPC2 EPM2AIP1 ERCC6 EREG ERH ERICH1 ERN1 ERRFI1 ETF1 ETS1 ETV3 ETV6 EVI5 EZH2 F3 F8 FAHD2A FAM107B FAM120C FAM135A FAM13A FAM186B FAM204A FAM241A FAR2 FARSB FAS FBXW11 FCF1 FCHSD2 FEM1B FEM1C FERMT2 FFAR2 FGF13 FHDC1 FKBP1C FNBP1 FNDC3A FOSB FOSL2 FOXJ3 FOXO1 FOXO3 FRMD6 FRS2 FTCDNL1 FXYD2 FZD4 G3BP1 GABPB2 GADD45A GADD45B GALNT3 GATA2 GBP1 GBP2 GBP4 GBP5 GBP7 GCH1 GCNT2 GEM GGPS1 GLRX GLTP GNA13 GNAI3 GNAQ GNG12 GNG2 GNPNAT1 GOLGA7 GOSR1 GPBP1 GPC3 GPR132 GPR18 GPR183 GPR31 GPR84 GPRC5A GRAMD2B GRK3 GSK3B GTF2A2 GTF2E1 GTF2H1 GTF3A GTF3C6 GTPBP4 GUCY1A1 GXYLT2 H1-3 H1-4 H2BC21 HAUS2 HCAR2 HCAR3 HDAC8 HDHD2 HDIP1 HEATR9 HELB HELZ HERC5 HERC6 HES1 HEY1 HIBADH HIF1A HIP1R HIPK1 HIPK3 HIVEP1 HIVEP2 HK2 HMGCS1 HMGN4 HNMT HNRNPC HOPX HS3ST3B1 HSBP1 HSPA6 HUS1 HYCC1 IBTK ICAM1 IDO1 IER3 IFFO2 IFI44 IFIH1 IFIT1 IFIT2 IFIT3 IFIT5 IFNB1 IFRD1 IFTAP IKZF1 IL10 IL10RA IL12B IL15 IL18 IL1A IL1B IL1R1 IL1RAP IL23A IL27 IL6 IL6ST IL7 ILDR1 IMPACT ING3 INHBA INTS6 INVS IPMK IRAK2 IRAK3 IRF1 IRF4 IRF8 IRGQ IRX6 ISG15 ISG20 ITGB8 JAG1 JAK2 JAZF1 KBTBD11 KCMF1 KCNE5 KCNK5 KCTD20 KGD4 KIF1B KIF5B KLF4 KLF5 KLF6 KLF7 KLF9 KLHL2 KLHL28 KLHL8 KMO KMT2C KMT2E KPNA1 KPNA4 KRABD5 KRAS KRCC1 KYNU L3MBTL4 LACC1 LAMP5 LAMTOR3 LARP1B LARP4 LCOR LCP2 LDAF1 LGALSL LHX4 LIF LIMS1 LIX1L LLPH LONRF1 LOX LRP12 LRRC40 LRRC58 LSM12 LSM14A LSM6 LSMEM1 LY6K LYN LYRM1 LZIC MACC1 MAFF MAGOHB MAML1 MAML2 MAP1LC3B2 MAP2K4 MAP3K13 MAP3K4 MAP3K7 MAP3K8 MAP7D3 MAPK1IP1L MAPK6 MAPKAPK5 MARCKS MB21D2 MBD2 MBD5 MBNL1 MBNL3 MCL1 MCMBP MCOLN2 MCTP1 MDFIC MDM2 MED1 MED13 MED13L MED17 MEF2C METAP1D METTL21A MEX3C MFF MFHAS1 MFSD2A MGAM MGAT4A MIB1 MICOS10 MIDEAS MITF MKKS MMD MMP10 MN1 MOB1A MOB1B MOB4 MOCS2 MPC1 MPHOSPH6 MRPL18 MRPL33 MRTFB MSANTD3 MSH6 MTF1 MTFR1 MTHFD2 MTIF3 MTMR2 MTMR7 MTPN MTURN MXD1 MYB MYLIP MYLK3 MYO5A MYO9A N4BP1 N4BP2L1 NAA30 NACA NAMPT NANP NBN NBPF12 NBPF8 NCBP2 NCOA1 NCOA2 NCOA4 NCR3LG1 NDUFAF2 NEDD4L NEK7 NEMP1 NEURL3 NF1 NFAT5 NFE2L2 NFE2L3 NFIA NFIL3 NFKB1 NFKBIA NFKBIZ NHS NIFK NIPBL NKAPD1 NLRP3 NME7 NOC3L NOCT NOP58 NQO2 NR3C1 NR4A2 NR4A3 NRAS NRIP1 NSD3 NSL1 NUCKS1 NUDCD2 NUDT15 NUFIP1 NUP54 NUP58 NXPH3 NXT2 OAS2 OASL OAZ2 OGFRL1 OLA1 OLR1 ORAI2 ORC5 OSR2 OTUD1 OTUD4 P2RX7 PABPC1 PABPC4 PAIP2 PAK1 PALM2AKAP2 PALS1 PAN3 PANK3 PAPOLA PARP14 PATL1 PCDH9 PCF11 PCGF5 PCNP PDE4B PDE6H PDGFB PDHX PDSS1 PDZD11 PELI1 PELI2 PELO PFKFB3 PGAP1 PHACTR2 PHACTR4 PHF10 PHF11 PHF14 PHF20 PI4K2B PIGA PIH1D2 PIK3AP1 PIK3CA PINLYP PIP4K2A PIP5K1A PITPNB PKN2 PKP2 PLA2G4A PLAGL2 PLCE1 PLEK PLEKHA1 PLEKHA3 PLEKHA4 PLEKHF2 PLEKHG6 PLEKHM3 PLPBP PMAIP1 PNO1 PNPLA8 PNRC1 PNRC2 POC1B POGK POGLUT1 POLR2D POLR2K POLR2M POLR3C PPID PPIL1 PPM1K PPP1R10 PPP1R15A PPP1R15B PPP2CA PPP2CB PPP3CB PPP3R1 PPP4R2 PPP6C PPTC7 PRDM1 PRDM8 PRELID3B PRMT3 PRRC2C PRRG1 PRXL2C PSMA1 PSMA6 PSMB2 PSMD11 PSME1 PSME3 PSTPIP2 PTBP3 PTEN PTGER2 PTGER4 PTGES3 PTGS2 PTP4A1 PTP4A2 PTPN11 PTX3 PUM2 PUS10 PVR PXYLP1 QKI QTMAN R3HDM1 RAB12 RAB21 RAB22A RAB28 RAB31 RAB33A RAB5A RAB5B RAB6A RAB8B RAB9A RABL3 RAC1 RAD18 RAF1 RAP1A RAP1B RAP2C RAPGEF2 RAPH1 RASA1 RASGEF1B RASL11A RASSF3 RASSF5 RB1 RBBP6 RBBP8 RBM12 RBM22 RBM43 RBM47 RBM8A RBMXL1 RBPJ RC3H1 RCAN1 RCSD1 REL RFC2 RFFL RFX7 RGL1 RGS1 RGS10 RGS2 RHCG RHEB RHEBL1 RHOH RHOQ RHOT1 RIC1 RIDA RIGI RILPL2 RIN2 RIOK1 RIPK1 RIPK2 RLF RND1 RNF11 RNF115 RNF141 RNF144B RNF145 RNF19B RNF2 RP2 RPGR RPGRIP1 RPL15 RPL21 RPL22 RPL26 RPL34 RPL35A RPL5 RPP40 RPS24 RPS25 RPS27A RPS27L RPS4X RPS6KA5 RPS6KC1 RRAGC RRN3 RSL1D1 RTRAF RTTN RUNX1 RUNX2 RWDD1 RYBP S100A3 SAMSN1 SASH1 SAV1 SBDS SBF2 SCYL2 SDC4 SEC22B SEC31A SEC61G SENP1 SENP6 SEPTIN11 SERPINB2 SERPINB8 SERPINB9 SESTD1 SETD5 SGPP2 SGTB SH3BGRL2 SHF SHLD2 SIAH1 SIAH2 SIN3A SINHCAF SKIL SLAIN2 SLAMF1 SLC25A33 SLC25A37 SLC25A40 SLC35G1 SLC9A9 SLCO5A1 SLMAP SMAP2 SMARCE1 SMG7 SMIM15 SMIM20 SMN2 SMS SNAP23 SNAPC1 SNN SNRNP27 SNRNP48 SNRPA1 SNRPD1 SNRPG SNX10 SNX3 SOCS1 SOCS2 SOD2 SOX4 SPG21 SPOP SPOPL SPRED2 SPTSSA SRBD1 SRFBP1 SRI SRP14 SRP19 SRSF10 SRSF11 SS18L2 SSTR2 ST8SIA4 STAG1 STARD5 STAT3 STAT4 STAT5A STK17B STK26 STK38L STMP1 STRN3 STX11 SUB1 SUMO1 SUMO2 SUPT3H SUPV3L1 SYAP1 SYNPO2 TAB2 TAF12 TAF13 TAF1A TAF9 TAGAP TANK TAOK1 TAOK3 TASOR2 TATDN2 TBC1D10A TBC1D22B TBC1D5 TBCA TBK1 TCEA1 TCF12 TCF7L2 TCHH TENT2 TET2 TFEC TFG TFPI2 TGFBR3 THAP1 THAP2 THOC7 TIFA TIPARP TIPRL TJP2 TLR2 TLR7 TMA16 TMCC1 TMEM123 TMEM126B TMEM167A TMEM217 TMEM26 TMEM268 TMEM39A TMEM54 TMSB4X TNF TNFAIP1 TNFAIP3 TNFAIP6 TNFAIP8 TNFRSF9 TNFSF13B TNFSF15 TNFSF9 TNIP1 TNIP3 TNKS TOMM22 TOP1 TOPORS TP53BP2 TPT1 TRABD2A TRAF1 TRAF3IP2 TRAPPC10 TRIM69 TRIP10 TRIQK TRPS1 TSACC TSEN15 TSLIG1 TSLIG3B TSLP TSPAN14 TTC27 TTL TUT7 TXLNB TXNL1 TYW3 TYW5 UAP1 UBAC2 UBE2D1 UBE2D3 UBE2E1 UBE2E3 UBE2F UBE2H UBE2L3 UBE2N UBE3A UBE3C UBE3D UBL3 UBP1 UBTD2 UFM1 UHMK1 UNC13A UNC5C UPB1 UPP1 URI1 USP10 USP12 USP16 USP24 USP3 USP33 USP34 USP37 USP38 USP6NL UST UTP23 VAMP3 VAMP7 VAV3 VCAM1 VEZF1 VIM VPS37A VPS54 VRK2 VSNL1 VTI1B WAC WARS2 WBP4 WDFY3 WDR3 WDR45B WDR75 WHAMM WNK1 WSB1 WTAP WWC2 WWP1 XIAP XIRP1 XPO7 YPEL2 YPEL5 YWHAE ZBTB10 ZBTB2 ZBTB21 ZBTB33 ZBTB38 ZBTB5 ZC3H12A ZC3H12C ZC3H15 ZC3HAV1 ZCCHC10 ZCCHC17 ZCCHC7 ZEB2 ZFC3H1 ZFHX3 ZFP91 ZFR ZFX ZFY ZHX1 ZMYM4 ZMYND11 ZNF136 ZNF146 ZNF189 ZNF217 ZNF22 ZNF25 ZNF260 ZNF267 ZNF277 ZNF280C ZNF37A ZNF436 ZNF639 ZNF644 ZNF697 ZNF774 ZNF800 ZNF804A ZNF843 ZNFX1 ZNG1A ZRANB3 ZXDA

Column: ppat.1005660.s014.xlsx-WA314ΔYopM_vs_WA314_6h_up-Associated_Gene_Name
Genes (322): ABHD4 ABTB1 ACBD4 ACP6 ADORA3 AFMID AMIGO1 ANGEL1 APLP2 APMAP APP ARHGAP17 ARHGEF17 ARMCX2 ARSD ASB2 ASF1A ASPH ATG16L2 ATG2A ATG9A ATOSA ATP9A ATRN ATXN1 B4GAT1 BBS12 BBS2 BCL2L11 BDH1 BLCAP BLTP2 BOK BPNT1 BRD8 BRI3BP BTD C16orf86 C1orf226 C21orf58 C2CD2 C2CD3 CALCOCO1 CAPN5 CBX7 CCDC125 CCDC127 CD59 CD99L2 CELSR2 CFP CHD4 CHD6 CHD7 CIROZ CLMN CMTM4 CNGA1 CNNM3 COL7A1 COQ10A CPQ CRIM1 CTIF CTSF CTSK CXCR4 CYB561A3 CYP2S1 CYP51A1 CYTIP DBP DDB1 DENND5B DEPDC7 DIP2A DIPK1A DIRAS1 DLG5 DNAAF9 DNM3 DPEP2 DPYSL3 DYRK1B DYRK2 DZANK1 EEPD1 EFNA4 ERC1 ERV3-1 EVI2B FAM117B FAM131B FAM13A FAM53C FDXR FGFRL1 FLNB FN3K FOXO4 FRMD6 FRY FUCA1 FZD7 GABARAP GABARAPL1 GCLC GGCX GLCCI1 GLG1 GOLGA2 GOLGB1 GPR162 GPRIN3 GSPT2 H3C6 HASPIN HDGFL2 HERC1 HERC2 HHAT HLA-DMA HORMAD1 HROB HSD11B1L HSPG2 IKZF2 IL27RA ING4 INKA2 INSR IP6K1 IRF6 ITGA11 ITGAE KCNA2 KCNK6 KDM5B KIF3C KLC4 KLHDC2 L3MBTL1 L3MBTL3 LCNL1 LGR4 LMBR1L LPAR1 LRP1 LRRK2 LUZP1 LYPD3 MAN2B2 MAP1A MAP3K14 MARCHF6 MAST3 MAST4 MEGF6 MEGF8 MEGF9 MEX3B MIEF2 MLEC MMP15 MPPE1 MRTFB MS4A7 MST1 MTA3 MTOR MXD4 MYCL MYL5 MYLK MYRF NATD1 NCKAP1L NDRG2 NECTIN1 NFIA NMT2 NNAT NOMO3 NOS1AP NOTCH3 NUP85 OSBPL2 OSCP1 OTUB2 P2RX5 P2RX6 P2RY8 PALLD PAPLN PAQR4 PAQR7 PBXIP1 PCDHGB5 PCDHGC3 PCNT PCOLCE PCSK5 PCYOX1 PDCD4 PDGFC PDK2 PER1 PGD PHOSPHO1 PIK3IP1 PLCD1 PLCXD1 PLEKHM3 PNPLA3 PNPLA7 PODNL1 POLR2A PPOX PRKD2 PSAP QRICH1 RAB11FIP1 RAB11FIP4 RASAL1 RBL2 RBM4B RCBTB2 RDH11 RELL2 RETREG2 RETREG3 RIMS3 RNASE6 RND1 RNF103 RNF125 RPA1 RTN3 SAP130 SEC14L1 SEC16A SEC22B SEL1L3 SEMA6C SESN1 SFXN2 SH2B1 SH3PXD2A SHMT1 SIK2 SLC25A20 SLC25A29 SLC26A6 SLC29A2 SLC2A11 SLC35E3 SLC36A1 SLC44A1 SLC46A3 SLC4A11 SLC6A6 SLC9A6 SLITRK4 SNX29 SPARC SPATA7 SPINT1 SPIRE2 SPTAN1 SPTBN2 SQLE SQSTM1 STARD7 STXBP1 SUFU SUSD1 TACC2 TDP1 TEF TIMP2 TIPE1 TMEM107 TMEM138 TMEM143 TMEM164 TMEM243 TMEM44 TMEM59 TMEM71 TMEM9 TMEM94 TMT1A TMUB2 TNFRSF10C TOB1 TP53BP1 TPCN1 TRIM62 TSPAN12 TSPAN15 TTLL4 TXNIP UBE4B UNC5B USP22 USP54 UTS2R VSIG10 VWCE WBP1 WBP1L WDR33 WDR91 WFS1 ZBTB18 ZCCHC2 ZDHHC7 ZER1 ZMYM3 ZNF354C ZNF589 ZZEF1

Column: ppat.1005660.s014.xlsx-WA314ΔYopM_vs_WA314_6h_down-Associated_Gene_Name
Genes (810): AARS1 AATF ABRACL ACVR1B ADAMTS4 ADO ADRB2 ADSL AGK AIF1 AIM2 AIMP2 AIRIM AK2 ALKBH3 ALKBH8 AMER1 AMMECR1 AMOTL2 ANKLE2 ANKRD22 ANKRD40 ANP32B ANXA7 AP1AR APOBEC3G APOL4 APTX ARF6 ARHGAP31 ARID3A ARL4A ARL8B ARMH3 ARPC1A ARPC5 ASAP1 ASNS ASS1 ASTE1 ATG3 ATP10A ATXN7L1 AZI2 B3GNT2 BATF BATF2 BATF3 BAZ1A BCL11A BCL2 BCL2A1 BCL2L1 BCL2L14 BCL6 BEX4 BHLHE40 BLVRA BMAL1 BMAL2 BOC BOD1 BPGM BRD7 BYSL BZW2 C11orf58 C17orf67 C1QA C1QBP C1QC C1R C1RL C1S C2CD5 C2orf76 C3orf18 CA13 CACHD1 CAMK1G CARM1 CARS1 CASP1 CASP4 CASP5 CASP7 CATSPERB CAVIN4 CBFB CBX4 CCL2 CCNB1 CCNB1IP1 CCND1 CCNJ CCR4 CCR5 CCRL2 CCT2 CCT5 CCT6A CCZ1B CD163 CD163L1 CD209 CD226 CD274 CD40 CD74 CD93 CDC123 CDC73 CDK17 CDK4 CDK7 CDKL1 CDKN2D CDV3 CEBPG CEMIP2 CFB CFH CGAS CHCHD3 CHCHD4 CHI3L2 CHORDC1 CHRAC1 CHST3 CHSY1 CHTOP CISH CKB CLCF1 CLEC2D CMC2 CMSS1 CNP CNTLN CNTN2 COA7 COL23A1 COLGALT2 COMMD1 COMMD9 COQ10B CPNE8 CSF2RB CSF3 CSRNP1 CTNNBL1 CTPS1 CWC27 CXCL10 CXCL11 CXCL9 CXorf38 CYCS CZIB DAP DCAF12 DCAF13 DCPS DCTD DDIT3 DDIT4 DDX10 DDX21 DDX31 DDX59 DENND2D DENND5A DENR DHX37 DHX58 DKC1 DNAAF1 DNAJC8 DOT1L DR1 DRAM1 DRG1 DTD1 DTNBP1 DUSP12 DUSP22 DUSP3 DUSP6 DYNLRB1 DYNLT1 DYRK3 E2F6 EAF1 ECPAS EEF1AKMT3 EEF2KMT EGR3 EHD2 EI24 EIF1 EIF1AY EIF2S2 EIF3H EIF3J EIF3M EIF4EBP1 EIF4H EIF5AL1 ELK3 ELMO2 ENPP2 ENTHD1 ENY2 EREG ERH ERICH1 ESF1 ETS1 ETV7 EXOC2 EXOSC7 EXOSC8 EXT1 EYA4 F13A1 F5 F8A1 FAM177A1 FAM241A FAM89A FBXL5 FBXO22 FBXO6 FCAR FCN1 FCRL6 FNIP2 FOSL1 FPR2 FYTTD1 G0S2 GAB2 GALNT3 GART GBP1 GBP2 GBP4 GBP5 GCA GCH1 GGCT GGPS1 GGT5 GLRX GLRX2 GMPR GNA13 GNG10 GOLPH3 GORAB GOSR1 GPATCH4 GPCPD1 GPR183 GRB10 GREM1 GRPEL1 GSPT1 GTF2A2 GTF2E2 GTF2H1 GTF3A GTF3C6 GUCY1A1 HAPLN3 HAPSTR1 HAX1 HBEGF HDAC4 HEATR3 HEG1 HEMK2 HERC6 HES1 HESX1 HIF1A HINT3 HIVEP2 HIVEP3 HLA-DPA1 HLA-DPB1 HLA-DQA1 HLA-DQB1 HLA-DRA HNRNPD HNRNPF HSCB ICAM1 IDH3A IDO1 IFI35 IFITM1 IFITM3 IFRD1 IGF1 IL10 IL12A IL1B IL1RAP IL1RN IL23A IL27 IL4R ILDR1 INO80C INPP1 INPP4B INTS12 IRAK2 IRF7 IRF8 ISG20 JAK3 JAKMIP2 JDP2 JMJD6 KARS1 KCNQ4 KCNS3 KCTD12 KCTD5 KDM1B KIAA0040 KIAA1671 KIF21B KIF5B KIR2DL4 KLF2 KLF4 KLF7 KLF9 KLHL2 KMT5A KRI1 KRR1 L3MBTL4 LACTB LAP3 LAT2 LCP2 LEO1 LIMK2 LITAF LMNB1 LMNB2 LMO2 LMO4 LONRF1 LONRF3 LRP12 LSM2 LSM6 LTA LTAP1 LYAR LYRM1 LYSMD2 MAGOH MAGOHB MAK16 MAML2 MAP2K3 MAP3K4 MAP7D3 MAPK6 MAPKAPK2 MAPKAPK5 MARK2 MARK3 MAX MB21D2 MCL1 MCUB MCUR1 MED10 MED13L MED30 MED8 MEFV METAP1D METAP2 METRNL METTL1 METTL5 MICALL1 MIDEAS MIOS MIX23 MLKL MLLT10 MLX MMP10 MMP2 MOB3C MOB4 MRAS MRFAP1 MRM2 MRPL17 MRPL18 MRPL21 MRPL27 MRPL3 MRPL9 MRPS10 MRPS18C MRPS23 MRPS30 MRPS33 MRPS9 MSANTD3 MTF1 MTHFD1L MTHFD2 MTRR MUC1 MYO10 MZT1 N4BP2L1 NACA NAMPT NANP NANS NAT10 NCOA5 NCOA7 NCS1 NDUFAF2 NDUFAF4 NEXN NFKB1 NFYC NIFK NIP7 NME6 NOCT NOL10 NOL11 NOL7 NOLC1 NOP14 NOP16 NOPCHAP1 NPIPB5 NR1D1 NR4A3 NSL1 NSMAF NSRP1 NSUN2 NUCLEOLIN NUDCD2 NUDT15 NUDT16 NUDT19 NUFIP1 NUP35 OGFOD1 OLA1 OSM OSR2 OTULIN PABPC1 PAK1IP1 PARP12 PATL1 PCNX1 PDCD2 PDCD5 PDCL3 PDE12 PDRG1 PDSS1 PELO PFDN1 PFDN2 PFKP PHF11 PHF5A PHGDH PI4K2B PID1 PIK3AP1 PIK3CD PIK3R1 PIM3 PITPNB PLAAT4 PLEKHA4 PLGRKT PLPBP PLSCR1 PLTP PMP22 PNO1 PNP PNPT1 POGK POGLUT3 POLR1B POLR2D POLR3D PPA1 PPARD PPID PPIL1 PPP2R2A PPP3CC PPP4R1 PPRC1 PPTC7 PRKCH PRMT3 PROSER1 PRPF3 PRXL2C PSAT1 PSMA4 PSMA6 PSMB1 PSMB2 PSMB7 PSMB8 PSMB9 PSMC2 PSME1 PSME2 PSME3 PSPC1 PSPH PTEN PTGES3 PTK2B PTPN2 PTPRE PTX3 PUDP PUM3 PUS3 PUS7 QRSL1 QTMAN RAB10 RAB21 RAB28 RAB29 RAB31 RAB8A RALB RALGDS RAN RANBP3L RAP1B RAPGEF2 RASA3 RASGEF1B RASSF3 RASSF5 RB1 RBCK1 RBM18 RBM28 RBM3 RBM8A RBMS1 RBX1 REM1 RFC2 RGL1 RGS10 RHOB RHOH RILPL2 RIN2 RIOK1 RIOX2 RLIG1 RMC1 RND3 RNF11 RNF175 RNF185 RNF2 RNF4 RNF41 RPF2 RPIA RPL11 RPL12 RPL15 RPL22 RPL26 RPL27 RPL27A RPL32 RPL34 RPL4 RPL5 RPL7L1 RPS12 RPS13 RPS15A RPS24 RPS27A RPS4X RPS4Y1 RPS6 RPS7 RPS8 RRAGC RRP15 RRP36 RSL1D1 RTCA RTCB RTRAF RUBCNL RWDD1 S100A3 S100B S1PR1 SAP18 SAV1 SBNO2 SCARF1 SDC4 SDHAF3 SEH1L SELL SEMA3A SEMA4D SEPHS2 SERPINB1 SERPINB2 SERPINB8 SERPINB9 SFPQ SH2B3 SH3BP2 SH3PXD2B SHMT2 SLA SLAMF1 SLC25A13 SLC25A25 SLC25A32 SLC25A33 SLC25A37 SLC2A3 SLC38A5 SLC43A3 SLC7A1 SLC7A5 SLC9B2 SLCO4A1 SMAD7 SMG7 SMIM15 SMIM3 SMS SMURF1 SNAPC1 SNAPIN SNRNP27 SNRPD1 SNRPF SNX17 SOCS2 SOCS3 SPATS2L SPHK1 SPRED1 SPRED2 SPRY2 SPRY4 SPRYD7 SRFBP1 SRRD SS18L2 SSTR2 ST3GAL5 STAMBPL1 STAP1 STARD5 STARD8 STAT3 STAT6 STING1 STK3 STOML1 STX3 SUB1 SYNE3 SYNPO2 SZRD1 TAF1A TAF9 TAGAP TANC1 TAP1 TAP2 TARS1 TBC1D22B TBCA TBPL1 TBX21 TCEA1 TCF7L1 TDRD7 TFDP1 TGFA THAP1 THBD THUMPD3 TIFA TIMM44 TIMM9 TIPIN TIPRL TLE3 TLNRD1 TLR2 TMA16 TMEM106A TMEM119 TMEM126B TMEM171 TMEM26 TMEM268 TNF TNFRSF10A TNFSF15 TNFSF9 TNIP1 TNIP3 TOMM34 TOP1 TP53BP2 TPM3 TRAF3IP2 TRDMT1 TRIB3 TRIM44 TSEN15 TSR1 TTC1 TTC27 TTC7B TUBB TUBE1 TXNL4B UAP1 UBALD2 UBASH3B UBE2E1 UBE2E2 UBE2F UBE2G2 UBE2L3 UBE2N UBE2Q1 UBE3C UBP1 UCK2 UGCG UMPS UNC13A UPB1 UPP1 USP10 USP3 USP31 USP32 USP6NL UTP14A UTP18 UTP20 UTP4 VASP VCAM1 VIM VMA12 WARS1 WDR3 WDR55 WDR74 XIRP1 XPNPEP1 XPO5 XTBD1 YARS1 YBX1 YBX3 YRDC YWHAE YWHAH ZBED11 ZBTB32 ZNF697 ZPR1

Column: ppat.1005660.s014.xlsx-WA314ΔYopM_vs_WA314_1_5h_down-Associated_Gene_Name
Genes (8): CCR7 CCRL2 EGR4 HES1 IL10 IL23A XIRP1 ZNF697
